Gene lists read by software from the paper's tables and supplementary files (Rummagene). Names were converted to human gene symbols, whatever the organism studied; row order is not kept.

Genes (8): AGO2 SUZ12 DUSP1 KDM1A EZH2 AKT1 GAPDH EGFR
Column: 41419_2020_3047_MOESM5_ESM.xlsx-Antibodies-Antibody
Caption: expressed by the 2−ΔΔCt method. The rest of primers were listed in Supplementary Table **S2**  Supplementary Table S2

Paper: PMC7560854
